Paper: PMC7816164
Source: Rummagene, which extracts columns of genes from supplementary tables. Genes are given as human symbols even where the study used another organism, and not in the table's order.

Column: mmc4.xlsx-Table_S3_-_DEGs_Experiment_2-Gene
Caption: revealed congruent transcriptional differences to those in experiment 1 (Figure 3C; Tables S2 and **S3**)  Table S3. Differentially expressed genes between clusters 2 + 3 and cluster 1 from experiment 2, related to Figure 3• log2FC = log2 fold change of average expression between clusters 2 + 3 and cluster 1 • adj p-value = Benjamini-Hochberg corrected p-value
Genes (208): COX7A2L, EEF1B2, SNAP23, TNFAIP3, NINJ1, PTPRC, ITGB2, ISCA1, RNASET2, STARD4, VAMP5, ORMDL3, SMIM12, MICOS13, PABPC1, ATF7IP, TSPYL4, H2AJ, CD7, TMEM11, WASF2, OSTF1, LRRC37A2, RGS1, GGNBP2, BPGM, PSMB5, CISD2, PTGER4, OSTC, PGK1, AHNAK, ITGB1, ITGAE, CMC1, C19orf53, NDUFA10, HMGXB3, RNF181, PABPC3, LRRFIP1, EEF1A1, CD52, CREM, FKBP1A, PPIG, NUDT1, PLEKHO2, DGCR6, CD96, CYTIP, BCAP31, LAPTM5, H2AX, CD9, TBCB, DPM1, GZMA, MLLT3, ADK, RNASEK, INTS1, CD8A, CHP1, TMIGD2, LY6E, ARHGEF6, APOBEC3G, CD48, COMMD10, RPL38, EDF1, ORAI2, COX4I1, DXO, SURF2, DBI, ATP6V1D, PELP1, COPS6, RAB1A, IL7R, EIF3L, CHD9, GZMB, COLGALT1, KLRD1, UCP2, CUTA, ZNHIT3, YPEL5, RHOT2, HLA-G, CHMP7, COX6A1, AKAP13, PPM1D, LRRC41, BFAR, PRDX5, RASD1, MTA2, SRSF6, AGAP2, CD55, CNIH4, GDI1, POLR1C, RPS17, ANKRD28, GZMH, TSPYL2, DRG1, MED15, TOR1A, BBLN, IDS, UQCC4, ASCC3, HCLS1, SH2D1A, FKBP1C, STAT4, DEK, INPP4A, UBE3C, LDLRAD4, COQ10A, BBS4, EIF1B, SDCBP, DRAP1, TMEM50B, NUP153, CCL4, RPLP1, SGF29, RBMXL1, FCRL6, SLC9A1, TRPV2, WDR54, SDF2L1, SURF4, GADD45B, MT-CO2, P2RY10, MRPS24, ATF5, DYNLT1, RYBP, CCL4L2, NDUFAF3, AP3M1, TTC19, PDE4D, PPP1CB, JMJD1C, TUBA4A, IFNG, ZNHIT1, FYN, NPIPB11, RNPS1, TSC22D3, PSMC4, CYB5B, RBX1, AHR, IRF7, ADRB2, PREB, MRPL47, WDR33, SNRPB, PLXDC1, UFC1, UNC45A, PDCD6, GZMM, EID1, CIB1, IL10RB, HLA-DRB1, PDE4A, DEAF1, RGS16, G3BP2, BRMS1, TM9SF4, GZMK, ADGRE2, AURKAIP1, SCUBE1, CLEC2D, LAPTM4A, CTSW, ARPC5, PRPS2, ELF1, ZFP36L1, DHPS, OASL, CCL3, LAX1, SPRY1, CKS2, ZSWIM6

Column: mmc3.xlsx-Table_S2_-_DEGs_Experiment_1-Gene
Caption: 2 + 3 revealed congruent transcriptional differences to those in experiment 1 (Figure 3C; **Tables S2**)  Table S2. DEGs between CD8+ population 1 and CD8+ population 2 from experiment 1, related to Figure 2• log2FC = log2 fold change of average expression between CD8+ population 1 and CD8+ population 2 • adj p-value = Bonferroni corrected p-value
Genes (118): PTGER4, OSTF1, GAPDH, LAIR2, CCR9, MAP3K8, CD28, TMIGD2, CD7, CCL4L2, VCAM1, PLEK, CD52, GZMK, RNF19A, FTH1, PRMT9, ZFP36, ITPRIP, CCL4, LAIR1, SMIM3, EVL, PDCD4, RPS15A, RPS27, HLA-DQA1, CST7, CD160, CKLF, GZMH, HLA-DPA1, CD8B, ITGB2, CRTAM, RPS24, JUN, IL7R, ZEB2, RPS14, RPLP1, PFKFB3, TMSB4X, HLA-DRA, SH2D1A, AHNAK, CD9, APOBEC3G, CXCR4, ID2, TRAT1, PGK1, HCST, SAMD3, RPL23A, FKBP11, SELENOH, CD3G, TPT1, CMC1, SLA, LDLRAD4, FKBP1A, LYST, MAP4, OXNAD1, CD74, ANKRD28, CD44, GPR34, HOPX, CD226, CCR6, TPI1, RPL13A, NKG7, KLRG1, CD96, PDE4D, TMEM14C, GZMM, RPL30, DTHD1, COMMD5, ENC1, SH3KBP1, ALOX5AP, SPINK2, XCL1, CTSW, HLA-DQB1, HLA-DQA2, HLA-DRB1, CAPG, ITGAE, PABPC1, LITAF, RPL24, KLRB1, SPRY1, TIMP1, CD55, FABP5, TAGAP, ITGA1, HLA-DPB1, HLA-DRB5, LTB, SLAMF1, CD3D, ZNF683, CEMIP2, CLEC2B, CDKN1A, PDLIM1, RPL27A, ITM2B, SH3BGRL3
